Paper: PMC8534454
Source: Rummagene, which extracts columns of genes from supplementary tables. Genes are given as human symbols even where the study used another organism, and not in the table's order.

Column: diagnostics-11-01857.nxml--Cytokines
Caption: KD patients, as compared with the UTI group, as tested by the Kruskal–Wallis test (**Table 2**)  Differences in urinary cytokines between fever-control, Kawasaki disease, and urinary tract infection groupsEGFIFN-γIL-1βIL-2IL-4IL-5IL-6IL-8IL-9IL-10IL-13IL-17AIL-33IP-10MCP-1MIP-1βTNF-αVEGF
Genes (12): IL4, IL9, IL10, CCL2, CXCL10, EGF, IL17A, IL6, VEGFA, IL13, IL2, IL5
